Paper: PMC3960799
Gene lists read by software from the paper's tables and supplementary files (Rummagene). Names were converted to human gene symbols, whatever the organism studied; row order is not kept.

Column: v1.xml-Table_2-Gene
Genes (8): MPV17, OPA1, DGUOK, TK2, RRM2B, SUCLA2, POLG2, POLG
